Gene lists read by software from the paper's tables and supplementary files (Rummagene). Names were converted to human gene symbols, whatever the organism studied; row order is not kept.

Genes (2201): DIAPH1, NARS1, SRSF9, MED14, EFTUD2, NR1H3, MRPL16, EIF4A3, PRICKLE2, NPFFR2, ASAP3, CSNK2A2, CPT2, SPIRE2, RPL26L1, CAV1, FBXW7, DNAJA2, NOTCH4, GLUD2, SGPP2, PKM, RPS18, TRPM8, SHANK3, AAAS, WASF2, CXCL9, NUP54, PPP1R12C, HTR1B, EFNB3, SLC24A1, KCNJ2, FGD1, DYNC1LI1, PSMB1, RPL35A, PLCG2, KARS1, P4HB, ALG10, AP2M1, DPP4, PLIN1, UBOX5, EIF2B4, PPP2R1A, CD59, SLC25A4, CHMP5, SH3KBP1, RPS15, MAP2K4, SH3GL3, C1GALT1, TUBAL3, ALDOA, IL6ST, MET, CREB5, BCAP31, HAP1, SOCS7, PRPF38A, P2RX7, EPHA1, CREB3L1, ACACA, DARS2, TNFSF13B, RPS6KA3, CERS4, SEMA6C, LMO7, BUD31, IRS1, ATP6AP1, XRN2, PIGQ, RPL38, IDUA, CERS5, SPRED2, DOLPP1, UBE4B, RPP30, MYD88, DLD, HGSNAT, FGF19, MRPL1, IL23A, EIF4B, TLN2, MRPL12, MYC, ACTB, PRKCE, CCL27, CXCL2, NFKB2, GSN, EIF3C, ARAP2, IL20RA, EEF1A2, SORT1, SMAD2, CXCL1, EFNB2, SPRED1, COL2A1, SMURF2, NGF, U2AF2, ARPC2, SRGAP2, CHRNB4, MRPL19, UBE2G1, CNOT7, PRPF31, PRKACB, BCAR1, ARPC1A, JAG1, NUP160, UBE2A, UBE4A, WASF3, PSMC5, NEO1, PTPRM, FN1, EXOSC4, UNC13B, PLAAT3, LTBP1, ITGAM, GRHPR, KLHL9, PIWIL2, RPS6KA4, TNF, NUDT16, NUP85, GLRB, FUT9, TJAP1, DIAPH2, MAP3K20, VAMP3, CD40, SLC1A3, DCTN2, SDC3, VANGL1, SEMA3E, CERS6, DNASE2, POLR2D, FLNB, LAPTM5, THBS1, ETS1, BIRC3, COL5A1, PATJ, MAP3K5, CD164, FZD5, SIGLEC1, AGRN, SNRPA, PVR, RPS8, ALG8, CACYBP, TPP1, STAMBP, LAMP3, POMP, FOXO3, RPN1, PROS1, IARS2, FADD, CDC25C, PLCD1, EPHB6, PSMD1, NAPA, COL5A2, CADM3, MKNK2, SOCS6, CNOT1, SLC9A1, MARCKS, MYL7, SELENOS, AVPR2, GPLD1, IRS2, ATF4, COMP, ROBO3, NEU3, STAM, PSTPIP1, POM121C, P2RY2, PATL1, S1PR1, SEMA4G, SRSF3, FGFR4, GAB1, ATP6V0C, GEMIN5, HYAL1, ITGAE, STAT4, CRKL, PPIF, SMAD9, GK, SP1, ST8SIA1, SSH3, NTN1, TRAF1, MRPL14, MRAS, NUP210L, PPP2R2A, COL1A2, JUNB, SIPA1, CTTN, HNRNPU, RPL6, MEF2A, PIKFYVE, TRA2B, SMAD1, FLT3LG, C2, HLA-C, CHMP2A, RAB11FIP1, GNG12, CPT1B, OR52E2, PPT2, CBLC, SEC31B, CHRM4, PSMD2, MARS2, UBE3C, SSR4, CCL5, HARS2, PARS2, EIF3D, SDC2, CTSO, MRPS14, RPL3, PAN2, IRF3, PSMB4, EIF2B5, HLA-DOB, SLC38A5, DDX42, SLC3A2, GNB4, MAPK1, SMPD1, ACHE, GATB, UBA52, PFKP, PSMB9, INHBB, SUMO1, VPS37B, PIK3R3, UBQLN2, SEC24B, RPS23, EIF2B1, LARS2, MCOLN1, RPS4Y1, MAN1A2, ZCCHC7, PIP5K1C, MUC7, DNM1, CD99L2, GALNT13, VDR, RPLP1, RPL30, GUCY1A1, E2F5, MAD2L2, SUGT1, GEMIN6, DCN, PPP3CB, ITGA6, TJP2, CNTNAP1, DDB1, CPEB1, CCL20, IL7, GRIN3A, TLR5, RXRA, LHB, FES, THBD, IL21R, VPS25, NRP1, SEMA5B, ST6GALNAC6, ALYREF, HSPG2, COMT, PARD6B, ARSG, CSF3, RAB31, MGAT4B, VPS36, TUBB, GNS, HNRNPA3, NOG, ITGA7, SDC1, FZD10, TGFB2, RAMP1, CTSB, PFKFB2, PIN1, PLK1, NCBP1, IL6R, PARD6G, EPHB1, WNT5B, UBE2W, GXYLT2, ACADM, FGD3, ST3GAL6, PPP1CB, PLA2G15, ACADL, XPO1, RPL19, ESR1, WFS1, CCNA1, EOGT, GABRA2, KCNQ4, MRPL33, ICAM1, PTGS1, STX1B, TCERG1, ADCYAP1R1, CALR, GBA1, XPO5, PIGM, HSP90AB1, GNG10, RPL36, LIFR, SAR1B, CALML3, GGA1, RAB7A, STXBP1, ID2, ACVR1, MRPS10, SPTLC3, GNAL, GP5, PRPF38B, DNM2, ALG12, GALNT1, ITGA3, PTK2B, DNAJA1, NCK2, HSPA4L, SPRY1, POLR1B, GNG4, PDE1C, THOC1, ACSL3, SPP1, SLC27A5, B3GNT3, VANGL2, NKD2, IL15, PLXNB2, EGLN2, AP2B1, CYP2J2, ATP1A1, EGLN1, C2orf15, TXK, SUMF1, C3AR1, EPB41L2, SLC12A2, CHMP6, CARS1, FGF13, RABEP1, JAK1, DMBT1, SLC8A1, ALOX5, STX11, F11R, WWP2, PITX2, TRPV6, CARD8, HLA-DPB1, MRPS11, ADCY7, RBMX, UBE3B, IL4R, BCL2, SGSH, RPS6KA2, SCD5, ALDH7A1, MPHOSPH6, PDCD1LG2, NSF, PTPRJ, CACNA1C, SMURF1, RBSN, AKT3, WNT16, ARAF, MBTPS2, MAPK3, CUL1, ST6GALNAC5, CD86, PDGFRA, FRAT2, MED4, RPL7A, HMMR, POP7, FUT4, AMPH, IL12RB1, DKK1, SRSF6, CST3, GRIK2, DVL3, ERBIN, MAPK14, UBE2Q1, CASP3, POLR3D, BCL3, MYL2, AKT2, SARS2, PARD3, ARHGEF1, TUBB2B, YARS1, SMAD5, TNFAIP3, CAMK4, B3GALT1, OTUD5, EHD2, CAMK2A, SSR1, RPL22, CTSW, PSMC3, GNAI3, PIP4K2A, PAK3, SNRPF, ETV7, PHKG2, RYR2, RPL9, WNT2B, MSN, MEF2C, PPP3R1, MRPS6, NCKAP1, MRPS9, HK2, SLC27A4, GNPTAB, RPL23, CHRM3, CERS3, UPF2, BAX, PLXNB1, MGAT5, SRP19, HSPA5, CALB1, CERS2, CUL7, TSC2, DCTN5, DPM3, PPP2R3A, CCNB1, GNA11, CHMP4B, PIAS2, GALNT7, AP3M2, SKIC3, RPL32, ATP6V0E2, LAMC2, PLD3, SLC27A2, KIF5C, NXT1, PXN, SLC16A2, KIF5B, CDC25A, SEMA3C, MBTPS1, USE1, DOCK1, RIGI, NECTIN2, LSM1, RPL31, ADRA1D, SEMA7A, OR51B5, TBL1X, KPNB1, USP39, SCNN1B, ARHGEF12, HERC3, SCD, DDX23, MRPL27, RAE1, NTSR1, TNC, CLDN1, DNAJB12, APOA1, GNB3, PRPF8, GCNT4, PIGL, NKD1, SLC4A2, COL6A2, CAMK2D, NPR1, THOC7, ST3GAL3, LCK, HTR2C, ADCY6, IL1A, SIL1, RBL1, NOD2, PLPP1, GALNT6, SRPRB, FUT2, GABBR2, NCOA1, KCNMA1, MAPK10, GPR156, DEGS1, UBA7, IL22RA1, DLG4, STAM2, NUP214, PPARA, EIF3CL, MRPL36, DYNC2LI1, SCNN1A, POP1, ATP6V1A, GRK5, TANK, HSPB1, SCNN1G, PSMF1, AVPR1A, PAK6, DNM1L, NUP155, IRF7, AP3D1, COL11A1, MRPS5, RPS26, UBE2G2, RPL15, CHMP4C, STX10, CCL22, BEST2, CISH, AP3B1, DNAJC5, ERCC8, FYN, ALOX12B, LAMA1, ARSA, NUP62, TNFSF10, BET1L, GALNT14, BTG2, DNAJB1, UBE2NL, SLC17A5, BTG1, MRPL34, RASGRF1, PRPF3, PSMB6, UBE2S, ITGB1, PLA2G2A, MAPK12, CSNK1D, TP53, ATP2A2, VARS1, MRPL3, JAM3, DRD2, NFATC2, CHRNB1, NFKBIE, SLIT2, SNRPD2, CDC20, SLC38A1, ENTPD4, GNB2, TSG101, ST6GALNAC1, NUP210, PTGER4, SEC24C, EPHB2, MEFV, LYN, PABPC4, IL13RA2, TNFRSF1B, PIGZ, RPL35, LPCAT2, ALG3, CREB3L2, TRAF5, EIF3G, ANGPT1, RPL27A, ATP6V0D1, AP2S1, EHD4, B3GNT4, ERC1, SPTAN1, NOX1, ALOX15B, MAPK13, ACOX2, PSMD3, CCR7, PTPN11, CKAP4, SNRPE, C1GALT1C1, NUP35, ROCK2, ITGA2, SF3B4, AMFR, AP4B1, GRIN2A, RAB22A, BLNK, SNAP23, SPCS3, EPS15, CCL2, GRIN2D, LPAR4, COL4A1, SERPING1, HLA-DMA, PTGER3, PTAFR, IL1RAP, MAPKAPK2, PDK1, CDC40, SPIRE1, MPDZ, VDAC1, ADRB2, PIGV, MED24, PLA2G7, ABLIM3, RPL34, TRIP12, RPP40, PSAP, COL9A3, CRB3, CARD9, GLUD1, ADCY9, CASP1, CNOT9, MMP9, THOC3, NUP88, BAK1, BRAF, EXOSC2, CNOT8, PRKX, AP3S2, RPL29, CLDN3, MGAT3, EXOSC6, CDC34, GRIA1, CD274, S1PR3, MRPL15, TAB1, SPRED3, TNFRSF1A, YBX3, AQR, PARVB, DOLK, AP1S3, SELENOI, COL4A4, MYH9, DUSP1, PSMB7, POLR3G, KIDINS220, SAP18, EIF4E, MMP7, TRPA1, RPL18A, ACSBG2, PLCB4, WASF1, SEMA6B, IL1B, CSF2, EXOSC10, PRKCQ, PPP2R2C, HLA-B, ACAT2, MYLK4, JAK2, CD63, HMOX1, ALDH9A1, RPL28, RPS20, CERK, PPP2R5B, RPS12, LY96, PDGFRB, NCAM1, TOB1, RAC3, CUL4A, TBXA2R, TRAK2, GRM3, CD44, TGFB1, RPS13, OCLN, ITGA5, TCF7L2, AP3M1, ST3GAL4, LPAR2, SRSF7, NUP93, COL1A1, PIAS4, DVL1, BRK1, CTSS, FARSB, RRAS, ID3, GPC4, PAK2, HCLS1, MME, SLC38A2, RPS21, AGAP1, NFE2L2, MYL9, TNFSF15, DROSHA, CD36, NCF1, PLCB3, PPP2CA, CYP4X1, PLA2G6, NPLOC4, CXCL8, PIGT, FBXO6, RPL13, GABRG1, ST3GAL5, GCNT2, UBE2Z, APOC3, GLO1, AKR1B10, LAMA3, MYH14, ASIC1, AP2A1, ENPP2, EIF3H, MAP2K1, ARFGAP2, THOC6, PHF5A, TAS2R5, RAB11B, EDN1, CCDC12, POP5, ATP2B3, TNFRSF10D, IL18, PTGS2, LLGL1, YKT6, ABL1, IQGAP1, UBA1, HTR3A, IL7R, LAPTM4B, PPP2R5A, OR52N2, SNRPD3, EIF4G2, ATP2B4, EPRS1, NTF3, HKDC1, POLR2F, FRS2, POFUT2, AP1M1, FARSA, RAB11FIP3, SLC17A7, SEMA4D, FZD9, PDIA3, RPP25L, OGT, MYH15, FGFR1, PARVA, FGFR2, GTF2I, SH3GLB1, EHHADH, NARS2, MAGI2, ADRA1B, RIPK1, RBM22, CYLD, TAB3, HYOU1, PIGB, HARS1, FH, NOD1, PAFAH1B3, PRLR, PABPC4L, CNTN2, CREB1, AXIN1, DDX39B, ANAPC5, F2RL1, CUL2, FZD4, RPL22L1, AP1M2, COL15A1, GLUL, MRPS7, CD38, EIF4EBP1, POLR1F, PLXNC1, PPIH, NEDD4, TNFRSF9, MRPL9, UBA6, COL6A1, CLDN4, DIS3, CD47, ERLEC1, MMP1, E2F4, ACTN2, NFKBIB, EP300, KAT2B, MTFMT, FUT1, ALDH1B1, THOC5, EIF3I, CUL4B, HSPA9, DNAJC6, EEF1A1, PPIL2, HAGH, ITCH, TXNDC5, PLAT, IGF2R, MEF2B, VPS37D, PTPRF, EPHA3, MAP3K7, RPS6KA1, EPB41L3, PSMB8, RELA, IL18R1, PSMC4, PNPT1, EPHA6, HDAC2, CFL1, CBLB, S1PR5, CPT1C, NCOR1, CDC26, SERPINE1, CASP10, YWHAE, MRPS21, CLCA2, CA2, ARHGAP35, FGF2, BNIP1, ATG5, CCND2, CHMP3, RHOBTB2, SH2B3, ATP6V1B1, BAMBI, EPB41, HSPA1L, LAMB3, ASAP2, SNAI1, OR2W3, SNRNP27, INHBE, MYH10, RET, ARHGDIB, FZD8, NUDT16L1, PLCG1, SOCS5, FERMT3, NLRP3, TLR4, CPT1A, ANGPTL4, COL21A1, TUBB3, PGK1, GRK3, RPP21, DDB2, LSM4, MC1R, LPAR3, VAPA, CSF1R, ADCY5, MYL6B, COL7A1, GLA, FGF1, PLXNA1, RPS6KB2, INPP5D, FARP2, CDH15, MOGS, IL1R2, UBE2R2, SNRPC, CA12, NLK, SPN, IRAK1, DIAPH3, SPCS1, SSR2, PSMD11, GALNT12, WNT5A, ANAPC11, KCNN4, TUBA4A, SELL, SMPD2, FZD6, SDC4, UBQLNL, SF3B5, TIAM1, TUBA3C, ARHGEF6, FZD7, LEPR, NPBWR1, SPRY4, DBI, CPLX1, RPS10, RPL13A, DDX3X, PKMYT1, PIK3CB, RPS15A, CSNK2A1, BCL2L1, RPSA2, MAP3K1, TRAF6, DNAJC1, PLA2G4A, RPP38, PSMD7, FARS2, TARS3, ARHGDIA, GNA13, RAPGEF4, UBE2O, SSH1, PSMA7, CTNNBIP1, GALNT11, MAGED1, PHKA2, GAD1, PLCD3, QRSL1, DET1, GIT1, DYNC2H1, EDA, TRAM1, XAB2, PDE3B, LAMA4, KCNMB4, TCF7, IFNGR1, SF3B6, AFDN, RPS27L, MYLK, RPL17, ARNT, IL6, SENP2, THBS3, EPHB3, MAP3K8, CTNNA1, STX3, RDX, GNG11, SF3A2, POLR2K, PABPC5, STUB1, VEGFA, SMAD7, MAPK8, HLA-DPA1, MRPS18A, ERO1B, CLDN9, EXOC3, PLPP2, UBE2K, CAPN2, CCL28, MRPL22, AGAP2, AKR1B1, POLR2E, POP4, OSMR, POLR1H, SEC11C, ATP6V0B, NRCAM, NTF4, FZD1, ADORA2B, STX18, NUP153, KCNK5, SHC1, TUBA1B, ABCA2, RAPGEF1, B4GALT4, BAD, CTSF, PABPC3, PIWIL4, COL6A3, PIK3CD, CXCR2, NPC1, ELK1, NRXN2, TGFBR2, MRPL11, POLR1E, TBL1XR1, HLA-DRA, ABLIM2, ARRB2, ANAPC4, B3GALNT1, PPP1R15A, CACNA1S, TIMP1, EIF2AK3, STAT2, ALG5, ADRA2C, TNNC2, CTBP2, DNAJB2, SEMA3A, PDGFB, THBS2, CLTB, CXCR1, CST4, PPP2R5D, BUB1, TNFRSF6B, RAB11FIP2, ITPKA, POLR3A, NAGPA, KEAP1, APP, YARS2, HERC4, PRDM4, FOXO1, PLXNA3, MAP2K6, HEXA, ARHGEF4, WNT10B, KISS1R, GUCY1B1, MGAT4A, NAGA, GXYLT1, IL20, TJP1, SHC3, TNFRSF10C, PLD2, IL12RB2, TBKBP1, MEF2D, RPL4, NLGN2, SLC11A1, IMMP2L, STX4, COL17A1, COL3A1, MLKL, L1CAM, GRID1, MRPL24, CXCL14, MMP2, SCARB2, MGAT5B, ARHGEF11, IL1R1, RPL8, XBP1, BAG1, TOB2, B4GALNT1, GALNT5, RPL37, SNAI2, ARPC1B, VCAN, SEMA5A, UBA2, PPP1R12A, ACSS2, MAPK11, F8, RAB11FIP4, SMNDC1, PSMB10, ANAPC2, HTR7, UNC5D, ALG9, SLC2A1, CPS1, ACAT1, C3, NLRP1, SEC61A1, EFNB1, IL12A, IL2RG, IKBKG, TKFC, EHD1, IL13RA1, KCNJ12, RPL5, ITGA1, ACE2, GABRQ, RPS25, NOS1, PRKCD, RPLP0, SNAP25, SLC12A5, CFH, EHD3, POLR2H, EIF4A2, HEXB, DPAGT1, ST6GAL1, PREB, AQP3, TAB2, AP4M1, GLS, EIF3F, ETV6, PLAU, MYO10, PRKG2, MDM2, RAB3A, FXR2, ST3GAL2, B3GLCT, LIMK2, SEC31A, NCF2, NLGN4Y, BMP8B, PTGFR, FABP5, PREX1, GUSB, RASSF5, KDSR, PAFAH2, CTSA, ATP1B1, ROBO1, NTNG2, TJP3, ARHGEF7, TH, SUMO3, UPF3B, GRK6, TRPC1, GGA3, BMPR2, MRPS12, SNRNP200, EDAR, GNRHR, PLA2G12A, DHX16, LDHC, ATP6V0D2, TLR3, FUCA1, HRAS, NOTCH1, PRKACA, M6PR, AP2A2, PPP2CB, TICAM1, IRF5, POLR2A, IGF1R, SH3GL1, GEMIN8, PSD4, SPTLC1, GNA12, AXIN2, CTSC, UBE2D2, FGF5, PCBP1, SRC, ELOC, HLA-A, PIP4K2B, TNN, PTPRB, THY1, PDHA1, DAB2, CD70, SEMA3F, SCP2, SRGAP1, MAG, PPT1, POLR2L, RHOD, VDAC3, TUSC3, FLNC, KCNB1, FST, TNFRSF14, PFKFB3, POLR1C, SYMPK, RAD23A, JAK3, DDX46, IKBKE, SLC1A5, VASP, AP1G1, CD14, PTK2, EGFR, BMP2, RNF125, WWP1, MAOB, FOLR1, KCNQ5, DYNC1I1, PDE2A, SORBS1, COL18A1, WNT3A, RPS6KB1, PDE5A, WNT6, PTPN1, RAN, GUCY1A2, DDX5, SPHK1, FGF11, IRAK4, SNU13, SOCS1, CA8, XRN1, EXOSC5, LDLRAP1, VARS2, LMAN2, CLDN15, VCP, CSNK1A1, HSPD1, RPL7, THRA, AARS1, PSMD8, BAIAP2, PRPF40A, CHMP7, ATM, PLAA, TNFRSF11A, GABRP, A4GALT, GLP2R, UGGT2, ITGA10, MAP3K4, ACSL5, STIM1, CD68, ATF2, RPS14, PPP2R2B, PGAP1, SMN2, NUP43, PPP2R1B, LAMA2, CLTC, SF3B1, EDA2R, VEGFB, DVL2, OXTR, HSP90B1, TBC1D4, SSX2IP, UBE2D4, STT3A, IL2RB, BIRC6, OR56A3, PDIA4, UBE2H, THOC2, ZNF274, TXNL4A, PIGG, ADRA1A, RUVBL1, CALML5, IL15RA, NMUR2, LAMB1, PARD6A, PSAPL1, DLAT, TACC3, BRCA1, LPCAT4, CXCL3, CTNNB1, KDR, KCNE3, ARSB, NUP107, DLG1, PRPF4, CNOT3, LAMC1, EIF1AX, TP73, UBE2I, NODAL, ATP6V1H, RFT1, HDAC3, UBQLN4, CDKN1B, RPL14, SEC62, DIS3L, ASIC4, KIT, POLR2B, CARD6, CHRNA10, CRNKL1, GRIN3B, TNFRSF12A, MGRN1, RPS6KA6, PORCN, UBQLN1, MPZL1, NSFL1C, IKBKB, SMAD6, OPRL1, ENO2, TCIRG1, PLCL1, UNC5B, GAB2, CD8A, TNFRSF19, IL20RB, ITGAV, HRH1, COL9A2, CCL26, RFNG, NRAS, EPN2, UNC13A, EEA1, MRPL35, IL17RA, PLA2G4E, NPY1R, P2RX4, RAP1B, PLOD3, PLAUR, IFNGR2, MAN2A1, GRK7, MED16, GALNT2, RXRB, EDC4, SRSF1, FLNA, CTNNBL1, P2RX6, SCIN, LEF1, B4GALT6, TLR2, P2RY6, ME2, PSEN2, IL11, NOTCH3, PPP1R12B, FMR1, ALOX12, IFNE, PIGF, GSK3B, DCPS, MRPL13, FZR1, ACACB, BMP7, ITGB6, INHBC, ACAP1, HLA-G, SMAP2, CAMK2B, DDOST, SPHK2, VCAM1, NEU4, B4GALT3, PFKFB4, SEMA3D, PLCE1, ADCY3, GABRG2, SCN1A, LDHB, C1S, F3, EXOC4, ALG11, CTSZ, MAP2K3, SRSF2, SEMA4C, BIRC7, ACSL4, GEMIN7, CBL, PDIA6, PAN3, GUCY2D, WNT7A, GCNT1, MAVS, VTCN1, CR2, NECTIN3, VPS28, ORAI1, RPL24, MRPL32, ATP6V1E2, UBE2Q2, TFPI, PPP1R1B, CDH4, EIF4E2, PLRG1, GCNT3, TNXB, PPP3CA, CPA3, ATP1B3, PLCB2, UBE2L6, UBE2D3, IQSEC1, EDC3, BEX3, ABLIM1, POLR2I, ME1, ITGA2B, IQGAP3, FZD2, TUBA1A, FOSL1, ILK, WNT11, INPPL1, DNAJC10, GHR, GEMIN4, UGCG, PDPK1, MPZ, CCND3, TRADD, STX2, RCAN2, PLCB1, PRICKLE1, RPN2, TNFSF9, GLG1, STT3B, RAP1A, HNRNPK, ISG15, B4GALT5, CNTF, EDEM1, DAAM2, CCR10, EXOSC7, SEC61G, COL5A3, LAMB2, THRB, GTF2IRD1, IFNAR2, EXOSC8, CXCL10, CXXC4, EARS2, PIGX, TSPO, PAK4, HLA-DQB1, IFNB1, TNFRSF11B, IDS, SEMA6A, GNB5, P2RY1, MYL6, IRF1, LAMP2, EPN3, OR6C70, MAN1A1, KITLG, PSMD13, PAK1, CHERP, ITPR2, MAPKAPK3, JUN, DYNLL2, STAT6, SMAP1, SH2D2A, GNAS, IRAK3, EFNA1, MAGI1, CCND1, CDC27, STAT5A, PPIE, FPR2, FGFR3, CNOT2, PLXNB3, AP3S1, SELPLG, RASA1, MRPS18C, ATP6V1B2, GPAA1, CANX, MED27, CDH3, SRF, EIF2S2, ARRB1, B3GNT2, ACVR1B, ACTN4, HSPA1A, GLB1, CA5B, PDCD6IP, GAPDH, PLA2G4B, FUT3, AP1S2, ACAP3, OS9, CREB3L3, RPS2, POLR3C, MRPL21, ACER3, ANAPC10, CLTCL1, MRPL28, CLN5, DERL1, BMAL1, GNA15, LIMK1, RAB11FIP5, LSM7, LMAN1, TNFRSF10A, CNTN1, DCTN4, RAC1, XIAP, ACSL1, GALNT10, DHX15, EXOSC1, SKP2, SNRNP70, ANGPT4, SGMS2, RHOA, MRPL2, RELB, NTN4, ELN, PML, SMPD4, CALCRL, UGGT1, PSD3, ASAP1, PDGFD, PFN1, CRK, SKP1, HTR1D, EPHA2, ASH1L, ZYX, IFNAR1, F12, WBP11, EIF4G3, CADM1, COL27A1, IFIH1, PABPC1L, BDNF, LFNG, GANAB, SEH1L, CYP27A1, NR3C1, FADS2, MAPK7, SMPD3, MAOA, CARD11, NPR2, EPHB4, HLA-DRB5, TRIM37, STAT1, RBM8A, SEMA4B, ATP6V0A4, KLHL13, SIN3A, PDGFA, SLIT3, DCP2, TRAF2, MRPL4, HRH4, RGS2, EPHA4, PYCARD, GABRA3, EDNRB, CA13, NFASC, HAGHL, PIAS3, ALCAM, TNFSF14, TEC, ACAP2, GNAQ, EIF2B3, ARAP3, INHBA, PIP5K1A, LTB, ATP6V1F, ACTG2, VDAC2, RPP25, POGLUT1, TPR, CDH2, CFI, STIM2, SLC16A10, RPS9, CLTA, SFRP1, ITGB2, ACVR1C, SNRPD1, RAMP2, TRIP6, WARS2, IL24, C5, STX8, CASK, RPL11, UBE2J2, NECTIN4, WNT7B, TUBB4B, MYH11, TNFRSF21, TBK1, STAT5B, RAB3B, BCL10, DHX58, MAP2K2, CASP7, PROC, DNAJB11, RPL10A, FPR1, PRPF6, ITGB4, SEMA3G, TNFRSF8, EXOSC9, TYK2, SNAP29, CLDN18, EIF3E, IARS1, ADRB1, ST3GAL1, CLNS1A, ST6GALNAC4, VPS37C, POLR3K, LAMP1, GALNT3, MAP3K2, USP8, MRPS15, RAB5B, IQSEC2, TUBB6, F2R, MAD1L1, TRPV4, POLR3E, NECTIN1, NEGR1, NGEF, LPAR1, ITGA4, MGAT1, RHOBTB1, SHANK2, PSMB3, PIK3CA, ELOB, VTA1, ARPC5, C1R, PRKCA, GABRE, SGPL1, CD276, CLOCK, CCNA2, HUWE1, MASP1, MID1, CSF1, BIRC2, PHKA1, LSM3, RASGRP1, PDGFC, CFB, ZMAT2, SART1, KAT2A, RAB5A, NUP37, RNF5, TNFRSF10B, PRPF19, SRSF4, VEGFC, LARS1, ITPR1, GADD45B, RPL27, TOLLIP, SLC6A11, TNFSF4, CFD, GALNT4, NCK1, CYBA, NAA38, RNF185, ORAI2, KL, CDC16, NUP98, UFD1, ORAI3, CTBP1, APC2, TNFSF11, RYR1, CXCL11, LPAR6, GNAO1, CAV2, SLC27A1, PLA2G4C, DARS1, VCL, AQP1, CGN, SAE1, SRGAP3, RPL12, MARCKSL1, MRPS2, SLC27A6, SLC36A1, GAA, GRPR, PFN2, ACSS1, PTEN, MRPS16, WNT9A, CACNA1B, SNRNP40, RPS11, AZI2, CDC42, DPM2, INSR, FMN2, PGAM5, BTG3, SH3GLB2, ADORA2A, NEDD4L, CLCF1, GABARAPL1, EPB41L1, PRKCSH, SRP72, ICAM3, JAM2, OLR1, VAV2, ITGB7, FGR, RPL37A, B3GALT4, STAT3, UBXN6, RRBP1, PFN4, PLEKHO2, ATG12, RPS27A, ACP5, MRPL10, NTRK2, PPARD, TFRC, ATP6V1E1, ABAT, LDHD, PPARG, EPN1, ADORA1, EIF1, NGFR, MAGI3, CNOT6L, ID4, NXT2, STING1, VPS4B, BMPR1B, CTSH, LDLR, ABI2, CD22, IRAK2, PIP4K2C, PLTP, ARPC3, PFKL, RPS6, TCF7L1, SAR1A, EIF3J, UPF1, NFATC1, CEPT1, HBEGF, CASP8, COL13A1, RPS24, STX6, AGA, SEMA4F, ACOX3, PHKB, MYH3, ATP2B1, PABPC1, ID1, CARS2, MRPL18, F5, COL12A1, RAC2, TF, PPIL1, SOCS2, CFLAR, TMSB4X, PC, LSM2, ATP6V0A1, GP1BA, CXCL12, SEPSECS, TLR1, HSPH1, SEC24D, MAD2L1, SPRY2, NUP133, ELAC2, STRAP, WNT4, CLDN23, CTNS, PYM1, EIF2AK2, SLC1A1, MDH1, ROCK1, TUBA1C, GJA1, GPC1, POLR2G, DNAJC3, POFUT1, NCAM2, LAPTM4A, CA9, AP1B1, LRRC4B, PARN, WNT3, COL4A6, B4GALT1, LRP6, GALNS, UBE2M, NLRX1, GNAI2, C4B, ITGA11, PLPP3
Column: 41598_2017_19010_MOESM14_ESM.xlsx-ZsG_vs_LN1-Unnamed_232
Caption: of each CoGE related to each 8 + 2 hallmarks. See also Supplementary Tables **7A**  Supplementary table 7A

Paper: PMC5792437 (part 49 of 66)
